Source: Rummagene, which extracts columns of genes from supplementary tables. Genes are given as human symbols even where the study used another organism, and not in the table's order.

Genes (21): AIFM1, ASPN, DDX18, DDX21, FBF1, FCHO2, FSD1, KLK14, MRPL45, MRPL53, NOS1AP, PI4KB, RAB40B, RAF1, RPL29, SEMA5B, SERPINB13, SLC1A3, SLC4A3, TEX101, UPF2
Column: 1752-0509-5-S3-S7.nxml--Human_Gene
Caption: filter F2. These 42 proteins correspond to 21 genes, which we showed in Table **3**  A list of 21 Rat genes whose proteins are found to be differentially expressed with statistical significance between FL_vs_CTRL and L_vs_CTRL conditionsNOS1APDDX18DDX21FBF1FCHO2KLK14FSD1ASPNMRPL45MRPL53PDCD8PIK4CBRPL29RAB40BRAF1SEMA5BSERPINB13SLC1A3SLC4A3TEX101UPF2

Paper: PMC3287575
